Paper: PMC10312899
Gene lists read by software from the paper's tables and supplementary files (Rummagene). Names were converted to human gene symbols, whatever the organism studied; row order is not kept.

Column: media-1.pdf-2-C5orf56
Caption: LAT cohort. We performed a GWAS in 2,306 cases and 59,072 controls in NLW (**Supplemental Table 1**)
Genes (17): CEBPE, BMI1, TET1, TLE1, PIP4K2A, ARID5B, MYB, IGF2BP1, LHPP, CDKN2A, ELK3, JMJD1C, IKZF1, GATA3, ERG, BAK1, IKZF3
